Paper: PMC9048414
Gene lists read by software from the paper's tables and supplementary files (Rummagene). Names were converted to human gene symbols, whatever the organism studied; row order is not kept.

Column: fnmol-15-839233.nxml--Ensemble_ID
Caption: points. However, only one gene, FOS, was overlapped in all different withdrawal time points (**Table 3**)  The shared genes between mRNAs in ceRNA network and differentially expressed mRNAs in different withdrawal time points after repeated cocaine exposureSPOCK2STMN2KLF13SOCS7FOS
Genes (21): ADAMTS19 AKAP10 ARHGAP26 ATXN10 CAP1 CSPP1 EGLN1 ESCO1 HOOK3 KHDRBS3 LRCH1 LUC7L2 MNAT1 MTHFD2L RASA1 RBM39 RGS7 SATB1 SATB2 SNTG1 TJP1
